Paper: PMC5838467
Gene lists read by software from the paper's tables and supplementary files (Rummagene). Names were converted to human gene symbols, whatever the organism studied; row order is not kept.

Column: NP2018-9803764.nxml--Abbreviation
Caption: proportion of CAMs compared to their representation in the genome overall [9, 10] (see **Table 1**)  Abbreviations used for cell adhesion molecules discussed in this reviewNCAMPSA-NCAMNRCAMIGSFSYNCAMICAM5CDH13NRXN3NRXN2βNLGN3NLGN1NRXN3βPTPRDPTPRBCSMD1PTPRZ1
Genes (13): CADM1, CDH13, CSMD1, ICAM5, NCAM1, NLGN1, NLGN3, NRCAM, NRXN2, NRXN3, PTPRB, PTPRD, PTPRZ1
